Paper: PMC2873685
Gene lists read by software from the paper's tables and supplementary files (Rummagene). Names were converted to human gene symbols, whatever the organism studied; row order is not kept.

Column: v1.xml-Table_II-Unnamed_2
Genes (39): FCGR3A, TNF, APOL3, IL18, CCL4, IRF7, FCGR1A, CXCL9, IL32, TLR2, IL15RA, TNFSF10, IRF1, CFB, GBP3, CD80, GBP4, IL1B, SOCS3, TNFAIP6, ACOD1, NOS2, C3AR1, IL6, GBP1, CXCL11, CXCL10, GBP5, PDE4B, CD69, GBP2, CCL5, FCGR2A, ICAM1, CCL20, CXCL1, CD86, IL12B, TLR4

Column: v1.xml-Table_III-Unnamed_2
Genes (33): IL4R, CCL23, CCR5, MRC2, FCER2, MMP2, CCL18, CCL17, HS3ST1, HS3ST2, CXCR4, MMP9, GAS7, CLEC7A, RGS1, CD9, FN1, LPAR6, ADORA3, CD163, CCL24, IL1RN, ARG1, MSR1, CCL22, TGFB1, COL6A2, MRC1, MERTK, STAB1, MMP7, CD36, IL10
